Source: Rummagene, which extracts columns of genes from supplementary tables. Genes are given as human symbols even where the study used another organism, and not in the table's order.

Genes (5): NR3C2, SLC25A1, CYREN, DCXR, PCYT1A
Column: v1.xml-Table_1-Modality

Paper: PMC10122717
